Paper: PMC11985323
Source: Rummagene, which extracts columns of genes from supplementary tables. Genes are given as human symbols even where the study used another organism, and not in the table's order.

Column: EJSC-25-e12286-s002.pdf-23-Unnamed_0; EJSC-25-e12286-s002.pdf-35-IM; EJSC-25-e12286-s002.pdf-100-IM; EJSC-25-e12286-s002.pdf-103-IM; EJSC-25-e12286-s002.pdf-150-IM; and 2 more
Genes (5): IDE, EXT1, SFTPA1, INTU, REG1A
